Paper: PMC4932369
Source: Rummagene, which extracts columns of genes from supplementary tables. Genes are given as human symbols even where the study used another organism, and not in the table's order.

Column: JCB_201509052.nxml--Gene_name
Caption: ARF GAP, PFN1 (profilin), ANXA2 (annexin 2), and SEC16A (component of ER exit sites; **Table 1**)  RAB10-interacting proteins identified by mass spectrometryPFN1ANXA2GIT1SEC16AIQGAP1ARHGEF7
Genes (6): ARHGEF7, SEC16A, GIT1, ANXA2, IQGAP1, PFN1
